Paper: PMC10228311
Source: Rummagene, which extracts columns of genes from supplementary tables. Genes are given as human symbols even where the study used another organism, and not in the table's order.

Column: TEMI_A_2211685_SM2954.docx-0-Name
Caption: Supplemental Material  Click here for additional data file
Genes (22): ACE2, ASGR1, CCL3, DKK1, DKK3, DPP3, DPP4, GAPDH, HMGB1, IFI27, IFIT3, IL17A, IL18, IL23A, IL6, JAK1, KREMEN1, POU5F1, STAT1, TMPRSS2, TMPRSS4, TNF

Column: TEMI_A_2211685_SM2954.docx-1-Name
Caption: Supplemental Material  Click here for additional data file
Genes (6): ACE2, AQP5, EPCAM, SFTPC, SFTPD, TMPRSS2
